Source: Rummagene, which extracts columns of genes from supplementary tables. Genes are given as human symbols even where the study used another organism, and not in the table's order.

Genes (1509): AAR2, ABCA7, ABCC4, ABCC5, ABCE1, ABHD4, ABHD6, ABI2, ABITRAM, ABL1, ABL2, ABLIM2, ABTB3, ACACA, ACAP2, ACAP3, ACD, ACER2, ACO1, ACSF2, ACSL1, ACSS2, ACTN4, ACTR3C, ACVR2B, ADAM15, ADCY7, ADGRB2, ADI1, ADM, AFDN, AFG1L, AGFG1, AGFG2, AGPAT4, AIG1, AIMP2, AK7, AKAP1, AKAP10, AKAP8, ALAD, ALG1, ALG10, ALG8, ALKBH2, ALKBH8, ALS2, AMOT, AMOTL1, AMPD3, ANAPC13, ANAPC16, ANAPC7, ANGEL2, ANKMY2, ANKRD13A, ANKRD27, ANKRD40, ANKRD6, AP1S2, AP2A1, AP5S1, APAF1, APLP1, APLP2, AQP3, ARAF, ARF3, ARFGAP2, ARFGEF2, ARFIP1, ARG2, ARHGAP11A, ARHGAP11B, ARHGAP12, ARHGAP32, ARHGEF11, ARHGEF18, ARHGEF2, ARHGEF6, ARID1B, ARID2, ARL3, ARL6, ARMC5, ARMC6, ARMC9, ARNT, ARRDC2, ARSA, ARSB, ARVCF, ASAP3, ASB1, ASMTL, ASPH, ASPHD2, ASPSCR1, ASTE1, ATF1, ATF5, ATF6, ATL3, ATM, ATOSB, ATP13A2, ATP5MC2, ATP6V0B, ATP6V0D1, ATP7A, ATP7B, ATXN10, ATXN7L2, AUP1, AVEN, AVIL, B3GLCT, B9D2, BAD, BAG3, BAG6, BBLN, BCKDK, BCL2L1, BCL6, BCLAF1, BDP1, BEND3, BICD1, BICD2, BICRAL, BID, BMAL1, BMF, BMI1, BOD1, BORCS7, BPTF, BRD3, BRD3OS, BRIX1, BRPF3, BTBD6, BTN2A2, BUB1B, C21orf58, C2CD2, C4orf33, CAB39L, CACNB3, CACUL1, CADM4, CALCOCO1, CALU, CAMSAP2, CAMSAP3, CAPN5, CARD19, CARD8, CARHSP1, CASC3, CASD1, CASTOR2, CASZ1, CCDC12, CCDC184, CCDC24, CCDC28B, CCDC43, CCDC57, CCDC59, CCDC82, CCNB1, CCNG2, CCNH, CCNL1, CCT5, CDC37, CDC42EP3, CDC5L, CDCA7, CDIN1, CDK10, CDK2, CDK5RAP2, CDK6, CDKL1, CDKN1B, CDKN3, CDON, CDS1, CDS2, CENPV, CEP131, CEP152, CEP19, CEP20, CEP43, CEP68, CEP97, CERS2, CFAP119, CHD4, CHD9, CHERP, CHKB, CHMP3, CHMP5, CHRAC1, CHST14, CHST2, CHTF18, CHTOP, CLEC16A, CLIP1, CLIP2, CLIP4, CLK1, CLK4, CLMN, CLN6, CLOCK, CLPB, CLTCL1, CLU, CMC2, CMPK1, CMTM4, CNBP, CNNM3, CNOT12, CNOT2, CNOT7, COA4, COG7, COIL, COMMD10, COPS3, COPS7A, COQ7, CORO1A, CORO1C, CORO2A, COX10, COX19, COX20, CPLANE1, CPNE7, CPSF2, CPSF6, CPT2, CPTP, CRACR2A, CREB3, CREB3L2, CREBBP, CREBL2, CREBRF, CRELD2, CRTC1, CRY1, CSDE1, CSNK1E, CSNK2A1, CSRP1, CTBP1, CTC1, CTCF, CTDSP2, CTIF, CTNNA1, CTNNAL1, CTNNBIP1, CTNND1, CTTNBP2NL, CUL4A, CUL5, CUL7, CUX1, CWC22, CXADR, CYB561A3, CYB5R1, CYB5R3, CYP20A1, CYP2R1, CYP2U1, CYP46A1, CYREN, CYSTM1, CZIB, DACT3, DARS1, DARS2, DAZAP2, DBN1, DBNL, DCAF17, DCAF6, DCDC1, DCP1A, DCPS, DCTD, DCTN4, DCTN6, DDAH2, DDI2, DDIT4, DDX27, DDX31, DDX47, DDX5, DDX54, DDX59, DDX6, DEAF1, DELE1, DENND3, DGAT1, DGKE, DHCR24, DHFR, DHODH, DHRS1, DHRSX, DHX16, DHX33, DHX35, DHX37, DHX38, DIAPH1, DICER1, DIS3L, DLD, DLGAP4, DLK2, DMXL1, DNAJB12, DNAJB5, DNAJC14, DNAJC2, DNAJC5, DNLZ, DNM3, DOCK4, DOCK7, DOK4, DOLPP1, DOT1L, DPF3, DPP4, DPP8, DPYD, DPYSL2, DRC10, DTX3L, DTX4, DUS3L, DXO, DYNC2H1, DYNLL2, DYNLT1, DYRK1A, DYRK3, E2F5, EAF2, EARS2, ECPAS, ECSIT, EDA, EEF1E1, EFCAB11, EFNA3, EFNA4, EFR3B, EFTUD2, EHD4, EHMT1, EHMT2, EIF2B5, EIF2D, EIF3J, EIF4E3, EIF4G2, EIF5, ELK3, ELL2, ELMO2, ELOVL5, ELP3, ELP6, EMB, EMC1, EMC3, EMG1, EML6, ENKD1, ENTPD4, EP300, EPAS1, EPB41L5, EPC1, EPC2, EPHA1, EPHB6, EPM2A, EPN1, EPN2, ERAP1, ERBIN, ERCC6, ERCC6L2, ERF, ERGIC2, ERLIN1, ETHE1, EXOSC10, EXT1, EXTL2, F2R, FAAP24, FABP5, FAIM, FAM111B, FAM156A, FAM169A, FAM184A, FAM20B, FAM217B, FANCD2, FARP2, FASTKD2, FBXL17, FBXL3, FBXO21, FBXO44, FBXO6, FDXACB1, FEM1A, FERRY3, FGD3, FGD6, FGFR1, FGFR1OP2, FGFRL1, FHDC1, FHL1, FIGNL1, FIZ1, FKRP, FKTN, FLNA, FLVCR1, FMC1-LUC7L2, FMNL2, FNBP1L, FNDC3A, FNTA, FOXRED2, FRMD6, FSCN1, FUCA1, FUT4, FZD7, G6PD, GABARAPL1, GABPA, GABPB2, GAS7, GATAD1, GBE1, GCA, GCFC2, GDF11, GDI1, GEN1, GET1, GFOD1, GINS3, GIPC1, GIPR, GIT1, GJA3, GLCE, GLI1, GLYCTK, GMEB2, GNA11, GNA13, GNAZ, GNL1, GNL3L, GNPNAT1, GOSR1, GPAA1, GPATCH3, GPATCH4, GPN1, GPR135, GPR153, GPR155, GPR63, GPRC5B, GPRIN1, GPSM2, GRAMD4, GREB1, GRHL1, GRK2, GRN, GRWD1, GSN, GTF2I, GTF2IRD2B, GTF3C2, GTF3C3, GTF3C6, GTPBP6, GUK1, H1-0, H1-10, H1-2, H1-4, H2AC12, H2AC4, H2BC26, H3-3B, H3C1, H3C10, H3C12, H3C13, H3C4, H4C11, H4C14, H4C16, HABP4, HCFC1, HDAC3, HDGFL2, HEATR6, HECTD1, HECTD3, HELLS, HEMK1, HID1, HIP1, HIP1R, HIPK2, HIPK3, HK2, HLA-B, HLA-E, HLCS, HMG20B, HMGB1, HMGCL, HMGN2, HMGXB4, HNRNPK, HNRNPL, HNRNPUL1, HOMEZ, HOOK2, HPCAL4, HSDL1, HSF2, HUS1, HYCC1, HYKK, IAH1, IBA57, IBTK, IDH1, IFFO2, IFI27L1, IFT43, IFT46, IFT57, IFT88, IKBIP, IL10RA, IL27RA, IMPA2, ING5, INO80, INPP4A, INPP5F, INPP5K, INTS14, INTS15, INTS2, INTS3, INTS7, IPO8, IRAK1, IRF2BP2, ITCH, ITFG2, ITGA1, ITGA3, ITIH4, ITM2B, ITPA, ITPR1, ITSN1, IVNS1ABP, JADE1, JADE2, JAG1, JAG2, JAK1, JARID2, KANK2, KANSL2, KAT2A, KAT5, KAT6B, KATNB1, KBTBD2, KBTBD3, KBTBD8, KCNH3, KCNMB4, KCTD15, KDM2B, KDM4A, KDM5B, KDM7A, KDM8, KDSR, KEAP1, KHSRP, KIAA0040, KIAA0408, KIAA0513, KIAA0930, KIAA1671, KIAA1958, KIF3A, KIF3B, KIFC2, KLHL23, KLHL25, KLHL29, KLHL42, KLHL5, KLRD1, KMT2B, KMT5B, KNL1, KNTC1, KPNA2, L3MBTL2, L3MBTL3, LACTB, LANCL2, LARP1, LARP7, LARS1, LARS2, LDLRAD4, LDLRAP1, LEO1, LGMN, LIFR, LIG1, LIMK1, LIN9, LIPT1, LMBRD2, LMNA, LMO7, LMTK3, LNX2, LOXL2, LPCAT3, LRP1, LRP10, LRP11, LRP8, LRRC28, LRRC3, LRRFIP1, LRRFIP2, LSM11, LSM5, LSS, LTA4H, LTAP1, LTV1, LUZP1, LYAR, LYST, LZIC, MACROH2A1, MAFG, MAGI3, MAK16, MAML3, MAMLD1, MAN1A1, MAN2B1, MANBA, MANEAL, MAP1A, MAP2K7, MAP3K1, MAP3K12, MAP3K2, MAP3K21, MAP3K3, MAP3K8, MAP4, MAP4K2, MAPK9, MAPKAPK2, MAPKAPK5, MAPRE2, MAPRE3, MAPT, MARF1, MARK4, MARVELD1, MAU2, MAZ, MBNL2, MBOAT2, MCCC2, MCM2, MCM5, MCM7, MCM9, MCPH1, MCRS1, MDGA1, MED1, MED16, MED20, MED24, MEGF8, MEPCE, METAP1D, METRN, METRNL, METTL13, METTL16, METTL3, METTL8, MFSD12, MFSD6, MGA, MIB1, MICA, MICALL1, MINAR1, MIX23, MKNK1, MKNK2, MLH1, MLKL, MLLT3, MLST8, MMACHC, MMADHC, MMD, MMS22L, MOB1B, MOB3B, MPDU1, MPP1, MPP7, MPZL1, MRC2, MRPL24, MRPL27, MRPL3, MRPL42, MRPL45, MRPL46, MRPL50, MRPL54, MRPL55, MRPL58, MRPL9, MRPS18B, MRPS27, MRTO4, MSANTD3, MSH3, MSI2, MTFR1, MTHFD1, MTHFR, MTHFS, MTIF2, MTMR1, MTMR2, MTPAP, MTR, MTREX, MTURN, MTX1, MVD, MVP, MYC, MYH10, MYH9, MYNN, MYO1D, MYORG, MZF1, N4BP2, N4BP3, NAA15, NABP1, NACC1, NAE1, NAGA, NAIF1, NAPA, NARF, NAT10, NATD1, NBEAL2, NBN, NCAM1, NCBP2, NCKAP5L, NCOA1, NCOA5, NCSTN, NDUFS2, NECTIN1, NECTIN2, NECTIN3, NEDD4L, NELFCD, NEO1, NFIL3, NFYC, NGFR, NHEJ1, NIP7, NIPAL3, NIT1, NKTR, NLN, NLRX1, NME6, NMI, NOC3L, NOL11, NOL12, NOL6, NOL9, NOLC1, NOP2, NOP58, NR1D2, NRDE2, NRGN, NSD2, NSMAF, NSUN4, NTNG2, NUBP1, NUCKS1, NUCLEOLIN, NUDT15, NUDT6, NUMA1, NUP188, NUP205, NUP210, NUP35, NXN, OCIAD1, OGFOD3, OPA3, ORMDL2, ORMDL3, OSBPL6, OTUD7B, OVCA2, OXCT1, PACS2, PACSIN2, PAFAH1B3, PAICS, PAIP2B, PAK1IP1, PAM, PAN3, PAQR4, PARP14, PARP2, PATZ1, PAWR, PAXBP1, PBLD, PBRM1, PCBD1, PCBP4, PCCB, PCGF1, PCIF1, PCYOX1L, PDCD2L, PDCL3, PDE5A, PDLIM7, PDZD7, PEAK1, PELI3, PER2, PES1, PEX1, PFKFB4, PFKP, PFN2, PGGT1B, PGPEP1, PHF11, PHF14, PHF19, PHF2, PHF5A, PHLPP1, PIGB, PIGO, PIGQ, PIGU, PIGW, PIK3C2B, PIK3CA, PIM1, PIP5K1C, PITPNM1, PITPNM2, PJA1, PKIG, PKM, PLA2G15, PLAG1, PLCB3, PLCD3, PLD6, PLEKHA8, PLEKHH2, PLEKHH3, PLEKHO2, PLK4, PLS1, PLXNA1, PLXNA3, PMAIP1, PMEPA1, PMF1, PML, PNPLA6, PNPT1, POFUT1, POGK, POGLUT1, POGLUT2, POLDIP3, POLG, POLI, POLR1A, POLR2E, POLR2M, POM121, POMK, PPARA, PPARD, PPARGC1B, PPFIBP1, PPHLN1, PPID, PPIG, PPM1J, PPP1R12C, PPP1R8, PPP2R1A, PPP2R3A, PPP4R3A, PPP4R4, PPP5C, PPT1, PRDM10, PRDM11, PRDX3, PRDX5, PRIM2, PRKACA, PRKACB, PRKAR2B, PRMT2, PRP4K, PRPF19, PRPF38A, PSME2, PSTK, PTCH1, PTER, PTPA, PTPMT1, PTPN2, PTPN6, PTPRF, PTPRJ, PUDP, PUF60, PWP1, PXDN, PYM1, QRSL1, QSOX1, QTRT1, QTRT2, R3HDM1, RAB11FIP2, RAB11FIP5, RAB23, RAB24, RAB30, RAB3GAP1, RAB3IP, RAB6B, RABAC1, RABEP2, RABGGTA, RABL3, RAD51D, RADX, RAG1, RAI1, RALGAPA2, RALGDS, RALGPS2, RAPGEF2, RASGRP1, RASGRP2, RASSF4, RB1, RBM22, RBM23, RBM3, RBM34, RBM39, RBM48, RBM4B, RBMX, RBX1, RCAN3, RCBTB1, RCC1, RCC1L, RCC2, RCCD1, RCL1, RCN1, RECK, REEP6, RELL2, RFLNB, RFX2, RGL1, RGMB, RHOBTB2, RHOF, RHPN1, RIC1, RIMS3, RINL, RIOX2, RIPOR1, RNASEH2B, RNASEK, RNASEL, RNF14, RNF144A, RNF145, RNF169, RNF220, RNF24, RNF43, RNFT2, RNH1, ROGDI, RPF2, RPP38, RPP40, RPRD1B, RPRD2, RPS6KA2, RPTOR, RPUSD4, RRAGD, RRAS, RRAS2, RRBP1, RRP15, RSL1D1, RUFY1, RUNDC1, RWDD2A, RWDD4, SACK1G, SACS, SAP130, SAP30, SAR1A, SARS2, SAXO6, SBF2, SCAF8, SCO1, SCPEP1, SDHA, SDHAF2, SEC14L1, SEC14L2, SEC23IP, SEC24D, SEMA4C, SEMA4G, SENP1, SENP6, SENP7, SEPHS1, SERAC1, SERPINE2, SERPINI1, SESN3, SETD2, SETDB1, SETMAR, SF3A1, SFXN4, SGMS1, SH3PXD2B, SHLD2, SHOC2, SIAE, SIK2, SIPA1L2, SIRT1, SLC12A2, SLC12A6, SLC16A10, SLC16A7, SLC17A9, SLC19A1, SLC19A2, SLC22A23, SLC25A15, SLC25A19, SLC25A23, SLC25A25, SLC25A26, SLC25A37, SLC25A42, SLC27A1, SLC29A1, SLC2A3, SLC2A8, SLC30A4, SLC30A5, SLC31A1, SLC35D4, SLC35F2, SLC36A4, SLC38A1, SLC43A3, SLC44A1, SLC46A3, SLC48A1, SLC4A2, SLC4A8, SLC5A6, SLC66A2, SLC6A6, SLC6A8, SLC7A1, SLC9A7, SLC9B2, SLF2, SLFN5, SLTM, SMAD4, SMAD7, SMAGP, SMARCA4, SMARCAD1, SMARCB1, SMARCD1, SMC1A, SMC2, SMG5, SMIM15, SMIM26, SMIM7, SMIM8, SMYD2, SMYD5, SNRNP40, SNRPE, SNTA1, SNTB2, SNX30, SORBS1, SORBS3, SORL1, SORT1, SP3, SPAG7, SPATA2L, SPECC1, SPG11, SPIRE1, SPNS2, SPOP, SPOUT1, SPSB1, SPTB, SQOR, SREK1, SRGAP2, SRGAP2B, SRGAP2C, SRP72, SRP9, SRPRB, SRR, SRSF5, SRSF6, SRSF7, SSBP1, SSRP1, ST3GAL5, ST7, STAG1, STAG2, STARD3NL, STARD4, STARD9, STAT2, STK11IP, STK3, STX12, STX3, STX6, STXBP1, SUCLG2, SUMO3, SUSD1, SUV39H1, SUV39H2, SVIP, SWAP70, SWT1, SYNE1, SYNRG, SYTL3, SZRD1, TADA2A, TAF2, TAF6, TAF6L, TAF9B, TALDO1, TANC1, TANC2, TANGO6, TARBP1, TASOR, TBC1D16, TBC1D2, TC2N, TCF12, TCF3, TDG, TDRD3, TDRKH, TEAD1, TENT5C, TESK2, TFEB, THEM6, THOC6, TIAM1, TIMCC, TIMM44, TIPE1, TLE1, TLE2, TLK1, TLN2, TM2D3, TM7SF2, TM7SF3, TM9SF4, TMBIM4, TMC6, TMCC2, TMED3, TMEM132A, TMEM14B, TMEM169, TMEM170B, TMEM18, TMEM184B, TMEM185B, TMEM209, TMEM222, TMEM229B, TMEM263, TMEM267, TMEM268, TMEM38B, TMEM63C, TMEM80, TMEM87A, TMEM9, TMEM94, TMOD2, TMSB4X, TNFRSF10B, TNIK, TNK2, TNPO2, TNPO3, TNRC18, TOE1, TOR1AIP1, TP53I11, TP53INP1, TP53RK, TPPP, TPST1, TPST2, TPX2, TRAPPC10, TRIM13, TRIM14, TRIM3, TRIM44, TRIM65, TRIM8, TRIO, TRMO, TRMT1, TRMT10A, TRMT11, TRMT2B, TRMT6, TRMT61A, TRPT1, TSC22D1, TSPAN33, TSPAN5, TSPAN7, TSPAN9, TTC27, TTF2, TTYH3, TUBA1A, TUBB4A, TUBB4B, TUBGCP5, TUFT1, TXNDC15, TXNDC16, TYSND1, TYW3, U2AF2, UBAP2L, UBE2D4, UBIAD1, UBL3, UBN2, UBR7, UBTD1, UBTF, UBXN8, UCK2, UFC1, UFD1, UFM1, UHMK1, UHRF1, UMPS, UNC119, UNC13B, UNK, UQCC2, URGCP, URI1, USE1, USF2, USF3, USP16, USP30, USP5, UTP15, UTP20, UTP25, UTP4, VAT1, VBP1, VCL, VDR, VPS35L, VPS37A, VPS52, VRK2, VWA5B2, WARS2, WASF1, WASHC5, WDR19, WDR47, WDR77, WEE1, WFS1, WHRN, WIPI1, WRN, XIAP, XKR8, XPNPEP1, XPO4, XPO5, XPO7, XRCC2, YARS2, YBX2, YDJC, YEATS2, YES1, YJU2, YWHAE, ZBED1, ZBED5, ZBED6, ZBTB1, ZBTB2, ZBTB3, ZBTB40, ZBTB44, ZBTB46, ZC2HC1A, ZC3H18, ZC3H4, ZC3H7A, ZC3HC1, ZCCHC10, ZCCHC24, ZCCHC4, ZDHHC11B, ZDHHC17, ZFAT, ZFP64, ZFX, ZMIZ1, ZMYND11, ZMYND8, ZNF101, ZNF185, ZNF236, ZNF24, ZNF250, ZNF280D, ZNF286A, ZNF317, ZNF33A, ZNF33B, ZNF383, ZNF41, ZNF516, ZNF518A, ZNF561, ZNF573, ZNF618, ZNF621, ZNF678, ZNF689, ZNF692, ZNF710, ZNF75D, ZNF780B, ZNF783, ZNF787, ZNF8, ZNF821, ZNF850, ZNHIT6, ZNRD2, ZPR1, ZSCAN29, ZSCAN30, ZSWIM6, ZSWIM8, ZWILCH, ZXDA, ZXDB, ZZZ3
Column: JVI.00351-20-sd001.xlsx-RNAseq_single_Dose-Supplemental_Dataset_1
Caption: Supplemental file 1

Paper: PMC7307144
